Source: Rummagene, which extracts columns of genes from supplementary tables. Genes are given as human symbols even where the study used another organism, and not in the table's order.

Genes (374): ABCA12, ABL2, ACAN, ACTC1, ACTN4, ACVR2B, ADAMTS10, ADAR, ADGRV1, AGPS, AIPL1, ALDH3A2, ALDH7A1, ALG6, ALG9, ALMS1, ANK1, ANKH, ANO5, AQP2, AR, ARHGAP26, ARHGEF10, ARHGEF12, ARL13B, ARNT, ARSB, ASCL1, ASS1, ATCAY, ATP2B2, ATP8B1, ATXN2, ATXN3, AURKC, B3GLCT, BAAT, BBS5, BBS7, BCAT1, BCKDHB, BCL10, BDNF, BLOC1S3, C1QC, CACNA1A, CACNA1C, CACNA1S, CACNB2, CACNB4, CAV3, CCDC6, CD151, CD2AP, CD36, CD3G, CD8A, CDH3, CDSN, CFL2, CFTR, CHRNA4, CHRNB1, CHRNB2, CHST6, CISD2, CLCNKB, CLDN1, CLEC4M, CLN6, CLRN1, CNBP, CNGB1, CNGB3, CNTNAP2, COL3A1, COL5A1, COL6A1, COL6A2, CPAP, CRAT, CREB1, CREBBP, CRIPTO, CRX, CTDP1, CTNND2, CTNS, CTSA, CTSC, CYP4F22, D2HGDH, DCLRE1C, DHFR, DMBT1, DMPK, DMRT1, DNAH11, DTNA, ECE1, EDNRA, EFEMP2, EFHC1, EGR2, EIF2AK3, EMX2, ENAM, ENPP1, EP300, EPAS1, EPB41, EPM2A, ERCC4, ESR1, ETV6, EVC, EYA4, FANCA, FBP1, FCGR3A, FGD4, FGF14, FGF23, FGFR3, FLCN, FLG, FLT4, FOXE1, FOXG1, FOXP2, FREM2, FXN, FZD4, G6PC1, GABRG2, GALC, GATA3, GCLC, GDAP1, GFAP, GHR, GIGYF2, GLIS3, GM2A, GNAI2, GNE, GNRHR, GPX1, H6PD, HCN4, HMGA2, HOXD10, HPS1, HPS4, HSPG2, HTT, IGF1, IGF1R, IGF2, IGF2R, IKZF1, IL12B, ING1, INSR, INVS, IRF1, IRF4, ITGB2, IYD, JAG1, JAK3, JPH3, JRK, KCNA1, KCNJ11, KCNJ2, KCNMA1, KDSR, KLK4, KRAS, KRT1, LAMA2, LAMP2, LDB3, LHFPL5, LIFR, LITAF, LMX1B, LPIN1, LRP2, LRRC8A, LZTS1, MAF, MAPT, MC2R, MCC, MCCC2, MCPH1, MECOM, MEFV, MESP2, MFHAS1, MIP, MLC1, MMAB, MMACHC, MPI, MSR1, MSX1, MTR, MTRR, MUCL3, MXI1, MYO6, NAGA, NCF2, NEFL, NF1, NIPA1, NKAIN2, NKX2-1, NLRP12, NOG, NOS1AP, NOTCH3, NR2E3, NR3C2, NR4A3, NR5A1, NSD1, NUP62, NUP98, OPA3, ORAI1, OTOF, PABPN1, PAX2, PAX3, PCDH19, PCK1, PCK2, PCM1, PCNT, PCSK1, PDE11A, PDE6B, PDGFB, PDGFRA, PDGFRL, PDHB, PDSS1, PDSS2, PEX12, PEX5, PEX6, PHKG2, PHYH, PIGM, PIK3CA, PIKFYVE, PINK1, PIP5K1C, PITPNM3, PITX2, PKD1, PKP2, PLA2G7, PLAG1, PLEC, PNMT, PNPLA2, PNPO, PPARGC1A, PRF1, PRICKLE1, PRKCSH, PROP1, PRPH2, PSPH, PTCH1, PTEN, PTHLH, PTPRJ, RARA, RD3, RECQL4, RFXAP, RNASEL, RSPO1, RSPO4, RUNX2, RYR2, SACS, SALL1, SAMD9, SATB2, SC5D, SCARB2, SCN2A, SCN9A, SDHA, SEC63, SELENON, SERPINF2, SH3TC2, SHROOM4, SIX1, SLC10A2, SLC16A12, SLC17A8, SLC22A5, SLC26A2, SLC26A4, SLC34A2, SLC35A1, SLC37A4, SLC4A1, SLC4A4, SLC6A19, SMAD4, SMPD1, SNAP29, SNRPN, SOS1, SOX9, SPART, SPTA1, SPTB, SQSTM1, STAT3, STRA6, TAP2, TAPBP, TBP, TBX19, TBX3, TBX5, TEK, TFAP2B, TFE3, TGFB3, TGIF1, TGM1, TIMP3, TMIE, TOR1A, TP53, TPM1, TPM3, TRIOBP, TRPM6, TSC1, TSC2, TSPAN7, TWIST1, TYRP1, UBE2B, UBE3A, UQCRB, UQCRQ, USH1G, VANGL1, VCAN, VIL1, VPS13B, WFS1, WNT4, XDH, XPC, ZFHX4, ZMYM2, ZNF148, ZNF469, ZNF750
Column: gb-2010-11-5-r52-S25.XLS-TableS17-Unnamed_6
Caption: completely encompassed by gains or losses, 4,867 non-redundant genes (3,126 impacted by gains and 3,0**25**)  Additional file 25List of Venter losses that overlap with exons of OMIM genes  Click here for file

Genes (358): ABAT, ABCA12, ABL2, ACTN4, ACVR2B, ADAR, ADIPOQ, AGPS, AKAP9, ALDH2, ALDH7A1, ALG1, ALMS1, AMACR, ANKH, ANO5, ANOS1, APC, APOA5, ARFGEF2, ARHGAP26, ARNT, ARSL, ASCL1, ATP2B2, ATXN1, AURKC, AVPR2, B3GLCT, BAAT, BBS12, BCAT1, BCHE, BCKDHB, BCL10, BCL2, BCL6, BCR, BDNF, BMP4, BMPR1A, C1QC, C7, CACNA1C, CACNB2, CASR, CAV1, CCND1, CCT5, CD2AP, CD36, CD8A, CDH23, CEP43, CFL2, CFTR, CHD7, CHRNB2, CHRNG, CHST6, CISD2, CLN8, CNBP, CNTNAP2, COL1A2, COL3A1, COL5A1, COL6A2, COL9A1, COX15, CPAP, CPT1A, CRBN, CREB1, CRIPTO, CRTAP, CRX, CSF1R, CTDP1, CTNNB1, CTNND2, CTNS, CTSC, CYCS, CYP11A1, CYP1B1, CYP27A1, CYP4V2, DLAT, ECM1, EDNRA, EFHC1, EFNB1, ENPP1, EP300, EPO, ERBB3, ESCO2, ESR1, ETV6, EVC, FANCF, FBP1, FECH, FERMT1, FGF14, FGFR1, FLNB, FOXG1, FOXI1, FXN, G6PC1, GABRB3, GABRG2, GATA3, GBE1, GCLC, GDF6, GGCX, GJA1, GLI2, GLIS3, GM2A, GNE, GNRH1, GNRHR, GOLGA5, GRHL2, GRIA3, HADHB, HCN4, HLCS, HMGA1, HOXA13, HOXD10, HTT, HUWE1, HYCC1, HYLS1, IDS, IGF1R, IGF2, IGF2R, IKZF1, IL12B, IL21R, ING1, INSR, IRF4, ISCU, ITPR1, IYD, JAG1, JAK3, JRK, KCNE1, KCNE3, KCNJ2, KCNQ2, KDM5C, KDSR, KLF11, KRAS, KRT4, LAMP2, LDB3, LDLRAP1, LEP, LFNG, LHCGR, LHFPL5, LIFR, LIPC, LITAF, LMX1B, LRAT, LRP2, LRPPRC, LRRC8A, LYZ, MAF, MALT1, MAPT, MARVELD2, MAT1A, MC2R, MCC, MCPH1, MECOM, MEFV, MFHAS1, MID1, MIP, MLC1, MLYCD, MMACHC, MMP13, MN1, MNX1, MPZ, MSR1, MSX1, MSX2, MTHFR, MXI1, MYO5A, MYO5B, NECTIN1, NF2, NIPA1, NKX2-1, NLRP3, NOS1AP, NOTCH1, NPR3, NR3C1, NR4A3, NSD1, NUP62, OPA3, OTOF, P2RX1, PAPSS2, PAX4, PAX6, PBX1, PCDH15, PCM1, PCSK1, PDE11A, PDE6A, PDSS2, PER2, PEX12, PFKL, PGR, PHF6, PHGDH, PIGA, PIGM, PIKFYVE, PINK1, PIP5K1C, PITPNM3, PKP2, PLA2G7, PLAG1, PNPLA2, PNPO, POLH, PPP2R1B, PPP2R2B, PPT1, PRF1, PRKAR1A, PRKCA, PSAP, PSPH, PTCH1, PTGIS, PTHLH, PTPRJ, QDPR, RAI1, RAP1GDS1, RDX, RELN, RGS9BP, RHCE, ROM1, RP1, RPS24, RRAS2, RRM2B, RSPO1, SALL1, SATB2, SCN4A, SCN5A, SCN9A, SCNN1A, SEC23A, SEC63, SELENON, SERPINE1, SERPINF2, SH3TC2, SHROOM4, SKI, SLC16A12, SLC22A5, SLC34A2, SLC35A1, SLC39A13, SLC4A1, SLC4A4, SLC6A8, SLITRK1, SMAD4, SMPD1, SNCB, SOS1, SOST, SPAST, SPG7, SPTA1, SPTB, SQSTM1, SRD5A2, STRA6, STX11, TAL1, TALDO1, TAP2, TAPBP, TARDBP, TBP, TBX3, TBX4, TEAD1, TFAP2B, TGFBR1, TGFBR2, THRB, TIMP3, TMC1, TMC6, TNNT3, TOPORS, TP63, TPM1, TPM3, TREH, TRIM33, TRIOBP, TRPC6, TRPS1, TSC1, TSC2, TSHR, TTN, TWIST1, TYRP1, UQCRB, UQCRQ, USH1C, VCAN, VCL, VKORC1, VLDLR, VPS13B, WNT4, XIAP, ZEB1, ZFHX4, ZMYM2, ZNF41, ZNF469
Column: gb-2010-11-5-r52-S24.XLS-TableS16-Unnamed_6
Caption: in the Online Mendelian Inheritance in Man (OMIM) Disease database (Additional files 22, 23, **24**)  Additional file 24List of Venter gains that overlap with exons of OMIM genes  Click here for file

Paper: PMC2898065
